Paper: PMC2698218
Gene lists read by software from the paper's tables and supplementary files (Rummagene). Names were converted to human gene symbols, whatever the organism studied; row order is not kept.

Column: pone.0006039.s001.xls-Glomerulus_and_SPC-Unnamed_1
Caption: SPC gene list. All individual gene lists and overlapping genes are provided in Supplemental **file S1**  Comparison of SPC genes with normal kidney gene sets(0.37 MB XLS)  Click here for additional data file
Genes (67): SPOCK1, FAM89A, SRGAP2, PDIA5, APLP1, FLT4, ZEB1, NRGN, TNNT2, ATP10A, NPHS1, SMAD6, FAM131C, APLNR, EMCN, LDB2, EHD3, S100A8, CXCL9, ALS2CL, NES, POSTN, ESM1, LMX1B, CEACAM1, PLPP3, SPOCK2, PLA2R1, PCOLCE2, TEK, AIF1, RAMP2, CRHBP, HHEX, TYRO3, CDC14A, CLIC5, TENM2, SYNE1, NOSTRIN, KLK6, PTPRB, IL33R, IL6ST, SRGAP2C, RAMP3, ARHGAP28, HS3ST3B1, ZDHHC6, MTSS1, NDNF, NTNG1, PTPRO, MAGI2, GJA5, PMEPA1, PLAT, NFASC, FCN3, IGFBP5, FRMD6, EPAS1, TPPP3, LMO2, CDKN1C, SULF1, FLT1

Column: pone.0006039.s001.xls-Papillary_and_SPC-Unnamed_1
Genes (54): CYP1A1, NIPAL1, SLC14A1, BTG2, IGF2, MOXD1, ADH1C, FAP, ADH1B, CNNM1, EHF, CAPG, VGLL3, ATAD2, ME1, AKR1C2, KRT17, GCNT3, HS3ST1, TACSTD2, CCNO, LCN2, SH3GL3, EDN3, KCNK3, VGLL1, SFRP4, LIX1, AREG, SLPI, TFPI2, CLDN1, KRT80, DPT, LAMB3, SLCO1A2, PTGS2, SCARA3, LTBP1, LPAR1, MPHOSPH10, PCDH7, AGR3, GREM1, ESRP1, RARRES1, SLC2A1, ELF3, AKR1C1, ITGA10, VMP1, KRT19, STXBP6, CLDN4

Column: pone.0006039.s001.xls-medulla_and_SPC-Unnamed_1
Genes (34): LGI2, FCGBP, RIPOR3, FXYD4, CAPN6, SLC38A11, MUC1, AKR1B1, H1-0, HSPB7, SYT7, RDH10, L1CAM, TMEM139, SLCO4A1, HOXB9, TFCP2L1, LCN12, EPS8L2, MUC15, DDIT4L, MRPS6, SERPINA1, AIF1L, TNFRSF11B, GABRA2, PROX1, TNC, FYB2, MELTF, MMP7, AQP2, SLC4A11, CA8

Column: pone.0006039.s001.xls-pelvis_and_SPC-Unnamed_1
Genes (253): JCHAIN, SELPLG, MS4A4A, NIBAN1, DGKA, SWAP70, KRT15, XYLT1, CP, KCNA3, PGM5, CTSS, CORO2A, ACTA2, SAA1, PLIN4, MALT1, HPGD, MYLK, ENOX2, MYL9, EPHB6, OLFML2B, MARCKS, FSTL1, KCNMB1, TNNI2, FOXA1, SCARA5, RAB27B, GABBR2, MAP3K20, WNT5A, FXYD3, GZMA, BATF, MAP1B, PTGFRN, HSPB6, FBXO39, FGL1, TRA, IL1RN, SEMA3D, CCDC80, UPK3A, TNFSF10, CTSD, FLNC, DKK1, ACTG2, ALOX5, C1QC, FN3K, KRT5, WFDC1, FST, TAGLN, CYP4Z1, SERPINA12, SLITRK6, COL1A2, HOPX, MMP2, GPR183, FABP5, FBLN1, MSX2, SMOC2, COL6A2, CHRDL1, MFAP4, RAB9B, PLN, SRPX, VSIG2, HAS3, CRABP2, APOBEC3G, CYP4B1, STEAP4, CSTA, CORIN, TMEM97, DDR2, INA, TPM2, TP63, TRAT1, CRISPLD2, IGFBP6, TNFAIP6, GJC1, VGLL3, BASP1, CCL21, LRRC17, CNN1, PDLIM3, CYP11B1, SAA2, RGS22, PKP1, FGF13, SPRR1A, PRRX2, IRAG1, PMP22, MYH11, CCL19, MAPK7, FHL2, ADGRG6, FILIP1L, PCYOX1, BARX1, MS4A6A, SORBS1, ADAM19, COL1A1, DAPP1, LAMA4, DES, LUM, PLTP, PSCA, RAC2, PYGM, LY6D, CRISP3, IGSF10, IGL, DHRS2, VSIG4, FCMR, ACER2, S100P, SHROOM1, AOC3, POLR1D, SERPINF1, KRT17, NBL1, PAMR1, CST7, IKZF1, IL7R, TNNT3, KIF5C, LYVE1, ADIRF, HACD1, COL16A1, ADGRA2, CXCL12, TAC3, KLRK1, SYNM, AMIGO2, KLF5, CD163, PPP1R12B, GJB3, SCUBE2, KRT13, MYCL, TRIM29, GPX2, CD36, TPSAB1, ACSL5, LYPD3, SPINK1, HK2, ITGBL1, IL23A, MFAP5, ARHGAP30, PRDM6, CCR7, KCNN4, PLPP2, PM20D1, VIPR1, PDPN, VCAN, MGST1, PDZRN4, ATP1A2, CHI3L2, NECTIN1, SNCG, RUNX3, SYNPO2, GABRG2, SEMA3A, HLA-C, MLPH, LPAR1, PERP, KRT7, CYP2J2, MUSTN1, RASSF2, ERN2, CRACR2A, THEMIS2, VAV1, SLC7A11, ANXA8L1, C1QA, CCDC3, ADAM12, DOCK2, ST3GAL5, CREB3L1, PTPRC, KCNMA1, CD3D, BCAS1, UPK1B, ISLR, FBLN2, IGLL1, GPR87, CD52, LMOD1, RGS1, DCLK1, AGR2, TYROBP, TMEFF2, CD247, DTNA, KLHL6, UPK1A, COL3A1, NKAIN2, CD3E, FLRT2, ITGB4, PRRX1, COL6A3, TGFBI, MS4A8, GPA33, LILRB4, OGN, TSPAN13, C1S, MMP23B, CFH, PLA2G2A

Column: pone.0006039.s001.xls-CSR_and_SPC-Unnamed_1
Genes (317): APP, SNRPB, ACTL6A, CCPG1, IL1R1, CYP27A1, HNRNPA2B1, ENO1, FCGRT, FLNC, BLTP1, SPRYD7, IL6ST, REV3L, LYAR, MRPL12, EZR, OSBPL8, AIMP2, COQ2, RNASEH2A, ACCS, SRSF2, TRIM22, SESN2, PNRC1, ATP6V0A1, NUDT1, MYCBP, DPYSL2, EXOSC8, LMNB2, DHFR, GLS, TPI1, MAP3K8, HNRNPR, MIMS2, CPQ, CAMLG, IFRD2, SNRPE, SATB1, VTA1, FDPS, SFTPB, TRA2B, APOD, COTL1, COPS6, PSMD12, C1S, SNRPC, DPP7, MYBL2, ITPKB, SLC35E2B, NUTF2, TAGLN, PFN1, SNRNP70, BRCA2, F3, IMP4, MNAT1, TUBG1, FYCO1, LPIN1, LDB1, SQOR, KIT, HMGCS1, MAPRE1, PTPRU, BRIP1, SMS, DYNLT1, LOXL2, GPLD1, WSB2, EIF4G1, SMURF2, ADD3, UMPS, NOP16, EPHB1, MSMO1, ACIN1, DUSP22, EMP2, HECA, RBM14, PBXIP1, WDHD1, TIMP2, MAF, FYRD1, LIPA, BCL6, PDK2, MVD, EIF4EBP1, FARSA, CSF1, SLC5A3, DCBLD2, CMC2, STK17A, F10, BBC3, SVIL, POR, WBP2, KDM5B, C11orf24, UAP1, FABP3, PLAUR, SLC22A17, CDKN1C, SSR3, ZKSCAN1, VDAC1, EBNA1BP2, ELOC, MKKS, GATM, CRTAP, POLE2, ZNF219, IGBP1, SCD, KLHL5, SLPI, NPTN, TNFSF12, DEPP1, ARHGEF3, ZNF106, KRR1, EIF2AK1, MT3, PITPNC1, H2AZ1, MXI1, HAS2, TPM1, TPRKB, RFC3, FAM171B, ITGA6, CTNS, IDI1, TNXB, TNFAIP2, PSMA7, SMC2, ID2, ARID5B, TSC22D1, CCT5, SLC40A1, MEF2D, TUBA4A, NHP2, GABBR1, NME1, CKLF, ADAMTS1, MSN, GGH, CENPN, BDH2, SNRPA, PLAAT4, CNTNAP1, CDCA4, RPP40, SLC16A1, LRIG2, PAICS, TFPI2, TNFAIP8, CORO1C, ID3, MTHFD1, PNN, PLOD2, SELENBP1, MT1F, MCM7, DCK, CLIC2, H2AZ2, SQLE, ERRFI1, CDC14B, FADS2, EEF1E1, MFGE8, CHEK1, DNM1, VAMP4, PCSK7, CLCN6, CCNG2, PA2G4, PPIH, INSIG1, PLXNB1, CPAP, HDAC5, TOMM40, NYNRIN, IL7R, ZNF83, FAM167A, DCLRE1B, FAXDC2, NUP107, PLG, LRP1, RNF41, HMGB1, KHNYN, NLN, MCM3, PKIG, LDLR, TIMM50, BCCIP, MYL6, NRIP3, PDAP1, LUM, MET, PHF21A, CDK2, PTS, LSM3, SERPING1, PLA2R1, COX17, RRM2B, WTAP, PRUNE2, LSS, JAG1, ACSL3, SNRPD1, MRPS28, GSN, AXIN2, TNFRSF12A, ARMCX3, RUVBL1, VASH1, MRTO4, WSB1, IPO4, PSMD14, RHOC, CDKN1A, GABARAPL1, MRPL37, LSM4, CCNL2, PLD3, ERLIN1, SDC1, WDR77, DUT, NUDT15, ACSS2, FAM216A, SESN1, GLRX3, SLC25A5, CST3, CFB, CBX1, NUP58, GNG11, PFKP, TP53INP1, ARHGAP12, ADGRA2, TPM2, CTSF, RNF138, RAB11FIP2, FADS1, ZNRD2, PDIA4, MCTS1, FARSB, MYBL1, RPN1, UBE2J1, SRM, NCOA3, BHLHE40, PDZRN3, PLK4, ZBTB17, POLR3K, MBP, ISCU, PSMC3, MAN1A1, MRPS16, PSMD2, RBMX, CD82, SNRPA1, HMGN2, EMC1

Column: pone.0006039.s001.xls-Cortex_and_SPC-Unnamed_1
Genes (180): ACMSD, VCAM1, RHOBTB1, SLC7A9, DIO1, PTH1R, SLC22A12, PLA2G12B, FABP1, TFEC, SLC39A5, PIPOX, BHMT, NOX4, GPX3, CSDC2, DDC, COL8A1, DPEP1, PROZ, DPYS, AKT1S1, MT1M, TMEM132E, CMBL, PDZK1IP1, RASSF4, GPD1, CHD9, ETNK2, SLC1A1, PTPRD, CPNE6, MT1E, SLC28A1, DAB2, CALB1, CYP8B1, SERPINF2, ACSF2, AGMAT, ENTPD5, TRIM15, UGT2B4, MT1H, HNF4A, SLC22A11, CYP3A7, ACSM2B, SLIT2, GATM, CHAD, SLC47A1, ADH6, STRA6, MT1G, HECW1, PLCH2, TMEM200A, GGTLC2, PRLR, PRODH2, SLC2A2, UGT2B15, MYOM3, KCNJ15, ASS1, FUT3, SLC16A9, ALPI, PBLD, PRAP1, NKAIN4, AQP7, APBA1, DEPDC1B, SLC38A3, MAPT, ALDH6A1, UGT2A3, MIOX, PIP5K1B, RGS7, NPL, ABCC6, XPNPEP2, SLC7A7, OTOF, HAO2, NPR3, NHERF4, CYP4F3, HMOX1, SLC22A6, SLCO2A1, REN, ALPK2, C4A, CYP4F2, GDA, SLC6A13, AZGP1, BAIAP2L2, UPP2, SYT6, AGXT, SLC22A8, PCK1, CA4, MGAM, SLC27A2, ANO3, ESPN, CYP3A5, SLC7A8, SPAG5, KHK, MLXIPL, MAF, SUN2, ALDH1L1, PAH, CALML3, SLC4A4, CYP27B1, DEPDC7, ANPEP, AGT, TINAG, FTCD, CUBN, PLG, BBOX1, CYP4F12, RBP5, SLC5A12, NAT8, ENPEP, UGT2B7, ANKS4B, LRP2, SLC17A1, HGD, SLC17A3, FUT6, PROC, FBP1, ABCC2, SLC13A1, GJB1, SHMT1, NGEF, DIO2, COLEC11, SLC23A3, CTXN3, SORCS1, AMN, GGTLC3, APOM, GSTA2, CLCN4, RASSF7, AGXT2, PCK2, SUGCT, GLYATL1, OLR1, HNF4G, SLC12A3, HPD, SLC13A3, LGALS2, CRIP3, GAB2, SLC2A5, MT1F, ALDOB, ACY3, ACY1
